Paper: PMC7458589
Source: Rummagene, which extracts columns of genes from supplementary tables. Genes are given as human symbols even where the study used another organism, and not in the table's order.

Column: v1.xml-Table_2-Gene_Tested
Genes (10): HEXA ELP1 GBA1 CFTR BLM HBB ASPA MCOLN1 FANCC SMPD1
